Paper: PMC11897295
Source: Rummagene, which extracts columns of genes from supplementary tables. Genes are given as human symbols even where the study used another organism, and not in the table's order.

Column: 42003_2025_7717_MOESM1_ESM.pdf-1-Gene_Symbol
Genes (35): SEC63, VDAC1, PGRMC2, DDOST, ATP1A1, VDAC3, BSG, PGRMC1, HSPA8, TUBB, EEF1A1, SLC25A3, BCAP31, ZMPSTE24, PHB2, CISD2, VDAC2, UQCRC2, ATP2A2, TMED5, RPN1, HSPA1A, SFXN1, HACD3, RAB7A, TUBA1B, TMED10, RAB10, SEC22B, NOMO1, PRKDC, NPC1, CANX, LMAN1, CYB5R3

Column: 42003_2025_7717_MOESM1_ESM.pdf-4-Gene_Symbol
Genes (38): STX4, PRAF2, HMOX2, VAPB, TMED7, BTN1A1, SEC11A, PMP22, TMED1, SLC4A7, TMCO1, AGK, PTRH2, VKORC1L1, SYPL1, PXMP2, PTK7, ALG6, GSPT1, ATP5F1A, SSR4, RAB11B, MTCH2, OSTC, DERL1, RAP1A, RALA, TMEM205, NWD1, RHOA, JAGN1, PIGK, ATP2B2, GALNT2, VAMP7, SLC35F6, SLC16A1, RAB2A
